Paper: PMC8686241
Gene lists read by software from the paper's tables and supplementary files (Rummagene). Names were converted to human gene symbols, whatever the organism studied; row order is not kept.

Column: 12882_2021_2626_MOESM1_ESM.docx-0-Gene
Caption: variants in the genes that are currently known to cause FSGS or nephronophthisis (Tables S**1**)  Additional file 1: Figure S1. Immunofluorescence staining of the disease controls. Immunofluorescence staining, using an anti-TRIM8 antibody (red) and 4′,6-diamidino-2-phenylindole (DAPI) (blue), in kidney specimens from a case with primary FSGS (a–d), and a case with nephronophthisis (e–h). TRIM8 protein was expressed in the nuclei of glomerular cells and tubular epithelial cells. (Original magnification, ×400. Scale bar = 50 µm). Figure S2. Immunohistochemical staining of SOCS1. Immunohistochemical staining, using an anti-SOCS1 antibody, in the present case and a normal control case. The present case showed stronger SOCS1 protein expression in the cytoplasm of glomerular and tubular epithelial cells (A) than the control case (B). (Original magnification, ×200. Scale bar = 50 µm). SOCS1, Suppressor of cytokine signaling 1. Table S1. The list of 65 genes which represent monogenic causes of human focal segmental glomerulosclerosis and/or steroid-resistant nephrotic syndrome. Table S2. The list of 83 genes which represent monogenic causes of human nephronophthisis
Genes (63): ACTN4, ANKFY1, ANLN, ARHGAP24, ARHGDIA, AVIL, CD151, CD2AP, COL4A3, COL4A4, COL4A5, COQ2, COQ6, COQ8B, CRB2, CUBN, DLC1, EMP2, FAT1, GAPVD1, GON7, INF2, ITGA3, ITGB4, ITSN1, ITSN2, KANK1, KANK2, KANK4, KIRREL1, LAGE3, LAMA5, LAMB2, LMX1B, MAGI2, MYO1E, NPHS1, NPHS2, NUP107, NUP133, NUP205, NUP85, NUP93, OSGEP, PAX2, PDSS2, PLCE1, PODXL, PTPRO, SCARB2, SGPL1, SMARCAL1, TP53RK, TPRKB, TRIM8, TRPC6, TTC21B, WDR4, WDR73, WT1, XPO5, YRDC, ZMPSTE24

Column: 12882_2021_2626_MOESM1_ESM.docx-1-Gene
Genes (63): AHI1, ALMS1, ARL13B, ARL6, ATXN10, B9D1, B9D2, BBIP1, BBS1, BBS10, BBS12, BBS2, BBS4, BBS5, BBS7, BBS9, CC2D2A, CEP104, CEP164, CEP83, CFAP418, CPLANE1, CSPP1, DCDC2, DYNC2H1, DYNC2I2, EVC, EVC2, FAN1, IFT122, IFT27, IFT43, IFT52, IFT54, IFT74, IFT80, INPP5E, KATNIP, KIAA0586, KIF14, KIF7, LZTFL1, MAPKBP1, MKKS, NPHP1, NPHP3, NPHP4, OFD1, PDE6D, RPGRIP1L, SLC41A1, TCTN1, TCTN2, TMEM138, TMEM216, TMEM231, TMEM237, TMEM67, TRIM32, WDR19, WDR35, XPNPEP3, ZNF423
